Paper: PMC13782609
Source: Rummagene, which extracts columns of genes from supplementary tables. Genes are given as human symbols even where the study used another organism, and not in the table's order.

Column: mmc2.xlsx-Sheet2-Supplementary_Table_6
Genes (283): AAAS, ABHD16A, ABRAXAS1, ACBD3, ACSL3, ADGRG1, AEBP1, AGFG1, AGR2, AKAP12, ALG5, ALG9, AP1B1, AP5B1, APOL1, APOO, APOOL, APPL1, ARG1, ARPC2, ATP2B1, ATP6V1B2, AZGP1, BAG3, BCR, BEND3, C1S, C4B, C6, CACNA2D1, CALD1, CALML5, CALR, CASP14, CBX1, CCDC43, CDC23, CDH11, CDK9, CDKN2AIP, CDSN, CEP250, CETN2, CFL1, CHD7, CHL1, CHMP4B, CILP2, CIP2A, CISD2, CIZ1, CLCC1, CNOT2, COG1, COIL, COL14A1, COL1A2, COL21A1, COL3A1, COL6A3, COMMD3, COQ5, COX4I1, CPD, CPNE3, CSTA, CXXC1, CYC1, CYP51A1, DCN, DDX18, DDX39A, DDX39B, DDX51, DDX56, DDX59, DERPC, DLG5, DMD, DNAJA1, DSC1, DSC3, DSG1, EFEMP1, EFHD2, EHD3, EIF3B, ELP4, EMILIN1, ENAH, ENG, EPCAM, ERGIC2, EVL, FAS, FASTKD2, FAT2, FBLN5, FBN1, FDPS, FEN1, FIBP, FILIP1L, FKBP10, FLG2, FMNL3, FMR1, FN1, G6PD, GGT5, GLG1, GPC4, GRK2, GSTM3, GSTT1, HACE1, HKDC1, HLA-DPA1, HMOX1, HSPA12A, HSPA6, IPO11, IQGAP3, ISLR, KIF1C, KPNA4, KPRP, KRT1, KRT10, KRT13, KRT14, KRT16, KRT17, KRT2, KRT24, KRT33B, KRT5, KRT72, KRT77, KRT80, KRT84, KRT9, LBR, LGALS3, LMAN2, LRRC41, LSM14B, M6PR, MAP1A, MAP4K4, MAPK3, MCCC1, MECOM, METTL3, MGST3, MIF4GD, MINK1, MLEC, MLF2, MMUT, MOCS3, MRPL13, MRPL38, MRPS34, MRRF, MSL1, MTHFD1L, MUC1, MYH11, MYL9, MYO1G, NAA10, NAP1L4, NBEA, NCAPH, NDUFA8, NEO1, NKTR, NOL11, NOLC1, NOP14, NSUN5, NVL, OGN, OLFML1, OLFML3, PALM2AKAP2, PAN2, PAPSS1, PARVG, PDE4DIP, PDIA5, PEX1, PGLS, PIGS, PIK3CG, PLEKHO2, PLXDC2, POF1B, POSTN, PPP1R18, PPP1R9B, PRR14L, PRRC2C, PUDP, RABL6, RANBP1, RANBP6, RBM6, RBMX, RBMXL1, RDH13, RFC1, RPL23A, RPS5, RRP9, RXRA, S100A9, SBF1, SERPINB12, SERPINB3, SERPINC1, SERPIND1, SETD2, SETX, SF3B4, SGCD, SLC27A3, SLC4A1AP, SLU7, SMG8, SNCG, SNRPD1, SORD, SORL1, SP110, SPCS2, SPINT1, SRPX2, SRSF2, STK4, STRBP, STXBP3, SYAP1, SYNJ2, TAGLN, TAOK3, TENM4, TGFB1I1, TGM1, TGM3, TGOLN2, THBS1, THBS2, TLE3, TMEM205, TMEM65, TNXB, TPM2, TPST2, TPX2, TRPM4, TSPYL1, TTC17, TXNDC5, UHRF1, VAMP2, VAV1, VPS26B, VPS4A, WASHC2C, WDR35, WFS1, XPNPEP1, YLPM1, YWHAB, YWHAQ, YWHAZ, ZC3H11A, ZMPSTE24, ZMYM3, ZNF326, ZNFX1
